Paper: PMC5662758
Source: Rummagene, which extracts columns of genes from supplementary tables. Genes are given as human symbols even where the study used another organism, and not in the table's order.

Column: fnins-11-00582.nxml--Unnamed_0
Caption: Antigen-specific activation of CD**4**  GWAS (genome-wide association studies) associate MHC class II genes with brain-related disorders or traitsHLA-DRAHLA-DRB1HLA-DRB5HLA-DMAHLA-DMBHLA-DOAHLA-DOBHLA-DQA1HLA-DQB1HLA-DPA1HLA-DPB1
Genes (11): HLA-DOA, HLA-DPB1, HLA-DPA1, HLA-DOB, HLA-DMB, HLA-DQB1, HLA-DMA, HLA-DRB1, HLA-DRA, HLA-DRB5, HLA-DQA1
